Paper: PMC9071118
Gene lists read by software from the paper's tables and supplementary files (Rummagene). Names were converted to human gene symbols, whatever the organism studied; row order is not kept.

Column: pone.0267855.s002.xlsx-top100_genes-Unnamed_6
Caption: cells. A classification of the 100 genes most differentially expressed (top upregulated and downregulated, **S1 Table**)  Classification of the 100 genes most differentially expressed by comparing the KG1a (resistant) against the HL60 (sensitive) cell lines.(XLSX)  Click here for additional data file
Genes (88): ABLIM1 ANXA1 BANK1 CD180 CD34 CD37 CD3D CD52 CD74 CD96 CHRM3 CLEC2B CPA3 CRISPLD1 CTSG CTSW CXCR4 CYTIP DDX3Y DST DYNLT5 EIF1AY ERG FCGR1A GFI1B GNG2 GOLGA8N GOLGA8O GOLGA8R GUCY1A1 H1-5 H2AC8 H2BC14 H3C11 HLA-DPA1 HLA-DPB1 HLA-DRA HPGDS IL1B IL23R IL32 ITGA2B ITM2A JCHAIN LAMP5 LY86 LYZ MACC1 MBOAT2 MDGA2 MEF2C MMRN1 MPO MS4A3 NCF4 NCR3LG1 NETO1 NETO2 NKAIN2 PARP8 PCDH10 PDE3B PLOD2 PRDX2 PRKACB PRTN3 RAB27B RHAG RIPOR2 RNASE2 RSAD2 RUNDC3B SERPINB2 SLA2 SLC26A9 SLC5A12 SLC8A3 ST14 STAP1 TCF4 TFPI TIMP1 TNFSF4 TOX TSPAN13 TSPAN7 UBE2L6 VAT1L

Column: pone.0267855.s004.xlsx-ABC_GENES-Unnamed_6
Caption: RNA extracts was observed compared to those measured in the HL60 cells (Fig 1D, **S3 Table**)  ATP-binding cassette (ABC) differentially expressed by comparing the KG1a against the HL60 cell lines.(XLSX)  Click here for additional data file
Genes (5): ABCA5 ABCB1 ABCB10 ABCC4 ABCG1

Column: pone.0267855.s003.xlsx-CD_MARKERS-Unnamed_6
Caption: KG1a cells, with the expression levels extremely low in the HL60 cells (Fig 1C, **S2 Table**)  CD marker differentially expressed by comparing the AML stem cell line KG1a against the promyelocytic leukemia cell line HL60.(XLSX)  Click here for additional data file
Genes (9): CD180 CD34 CD38 CD4 CD52 CD74 CD96 FCGR2A PTPRC
